Paper: PMC4221102
Gene lists read by software from the paper's tables and supplementary files (Rummagene). Names were converted to human gene symbols, whatever the organism studied; row order is not kept.

Column: pone.0111693.s003.xls-ion_ampliseq_cancer_panel_mutat-Gene
Caption: [8] and is able to detect 2,855 oncogenic mutations in 50 commonly mutated genes (**Table S1**)  The Gene List for the Ion Torrent AmpliSeq Cancer Panel. (XLS)  Click here for additional data file
Genes (46): ABL1, AKT1, ALK, APC, ATM, BRAF, CDH1, CDKN2A, CSF1R, CTNNB1, EGFR, ERBB2, ERBB4, FBXW7, FGFR1, FGFR2, FGFR3, FLT3, GNAS, HNF1A, HRAS, IDH1, JAK2, JAK3, KDR, KIT, KRAS, MET, MLH1, MPL, NOTCH1, NPM1, NRAS, PDGFRA, PIK3CA, PTEN, PTPN11, RB1, RET, SMAD4, SMARCB1, SMO, SRC, STK11, TP53, VHL
